Paper: PMC12819831
Gene lists read by software from the paper's tables and supplementary files (Rummagene). Names were converted to human gene symbols, whatever the organism studied; row order is not kept.

Column: Supplementary_file_1.docx-4-Num
Genes (11): RPS15 RPS19 RPS17 RPS28 PSMD1 RPS13 VPS41 RPS21 RPS23 RPS25 CRIM1
